Gene lists read by software from the paper's tables and supplementary files (Rummagene). Names were converted to human gene symbols, whatever the organism studied; row order is not kept.

Genes (9): KRT1, KRT10, KRT14, KRT15, KRT3, KRT4, KRT5, KRT7, KRT9
Column: 12909_2022_Article_3840.nxml--Item
Caption: The mean score for individual statements of the knowledge domain ranged from 2.5 to **3**  Descriptive statistics of participants’ knowledge of EBMK1K2K3K4K5K6K7K8K9K10K11K12K13K14K15

Paper: PMC9661745
